Paper: PMC5342416
Source: Rummagene, which extracts columns of genes from supplementary tables. Genes are given as human symbols even where the study used another organism, and not in the table's order.

Column: oncotarget-07-55264-s002.docx-1-Gene
Caption: coverage for the targeted deep sequencing was 1,623x (range 571x-4,437x) across the entire genome (**Supplementary Table S1**)
Genes (26): ASXL1, ATRX, CBL, DNMT1, DNMT3A, ETV6, EZH2, FLT3, IDH1, IDH2, JAK2, KRAS, LAMB4, NF1, NPM1, NRAS, PRPF8, RUNX1, SETBP1, SF3B1, SRSF2, STAG2, TET2, TP53, U2AF1, ZRSR2
